Gene lists read by software from the paper's tables and supplementary files (Rummagene). Names were converted to human gene symbols, whatever the organism studied; row order is not kept.

Genes (395): CRABP2, ADIPOQ, ALKBH3, PGLYRP4, FSTL3, CLEC18A, PPP1R1A, TNFRSF12A, SIK3, SLA2, DAP, ATXN10, ZNF136, REST, TNIP1, IL12B, YBX3, THSD7A, POLD3, MRPL38, RAB42, PPP1R1C, CDK20, KPNA7, E2F7, KCNK7, HYAL4, SUMO1, RNF213, TACSTD2, CST9L, CNIH2, PSEN1, KNL1, ITPKA, AKT2, RRAGA, KLF10, SOD1, OR9Q2, KISS1, KPNA3, NME4, SYTL4, CNTNAP2, OR52I1, ACTG1, TCP1, NAA38, SFR1, PMAIP1, CYP7A1, ZNHIT1, MET, IFNA17, ADCY8, KIF18A, ZFAND5, PLN, USF1, RPS4Y1, PRKAG2, CANT1, UBE2S, CD2AP, TAF4B, TOMM40L, IGF1R, CXXC5, C1QL4, UCKL1, SPAG9, GPR65, TBC1D8B, ADRA2B, PRKCB, P2RY11, PPY, ANKRD1, CXCL6, TH, TNFRSF1A, ZNF304, DIDO1, HSPB7, CD55, PITPNB, TRIAP1, ANXA5, MFGE8, ID2, ATG4D, MAPK9, SERPINH1, CALCOCO1, PPEF2, BSN, NLRP2B, FYN, ESCO1, WRN, ZFP41, KCNH7, ITGA2, C9, RPS6KA4, CLSTN1, NR0B1, OR1C1, BRD1, RASD2, MAGED1, NHERF1, LARGE1, FUT7, GRIN1, POLE3, GSTT2, RAB33B, DTNBP1, RUVBL2, GRIK5, TRIM21, FUS, ATP6V1E2, NASP, LTF, LYST, MAPK8IP2, ACTL6A, DHRS3, CPT2, CHRNA3, HIPK2, OR51E2, RIOK1, PTPRC, NEDD1, MTX3, FETUB, F2RL1, CLSTN2, GPLD1, ARG1, DPH1, NLRP3, ARHGAP32, LCN12, PDE6G, TIAM2, KCNQ2, CEP44, AZIN1, RCC2, FZD9, B3GNT6, SOX6, PYCARD, EPS8, MEF2A, TNR, IGHMBP2, CENPC, MIEF2, GDF7, HMGB3, SMG7, MICA, PLPP1, IL1RN, RYR2, ARHGAP44, BCL2L2, KIF13B, SETDB2, NAB2, CRH, ZNF716, SPTLC1, TRAF4, SMAD3, TNFSF14, CNOT9, TP73, INO80, CDC25C, LENG9, SNX17, ALK, ABR, BTRC, PRKD2, WDR83, HES7, OR8U8, TRIM24, OPN1SW, CHIA, RANBP1, SLC6A20, TIAL1, PKNOX1, TFAP4, CCL2, POLR2G, DST, PIK3C2G, RNF207, HTR3A, SPN, PTGIS, STX2, BRD7, ADRA2C, NME3, MADD, EHD2, HNF1B, GSK3A, CALB2, ARTN, PIK3R5, ASB3, LDHB, IRGM, SLC4A10, NAIP, CD40, STX18, BACC1, LSM4, RABIF, CFLAR, NUP160, ITCH, CCR3, ATG14, ALS2, SLC10A1, DGKQ, EIF2AK3, RARA, ARHGEF2, ABCD3, RENBP, RREB1, CUEDC2, FZD3, GALT, SELE, IL36RN, LINGO3, OGT, DLC1, EGFR, PIP, MYO18A, PRSS12, SPAST, RTKN, CFAP263, ATP6V0E1, DMGDH, BIRC5, HGF, ATP6V0A1, EPAS1, CNN3, AP1S2, SF3B4, FRS3, ASZ1, IL5, PDCD6, HMOX2, IHH, GJA1, HES5, SYT7, IFT38, TLR2, PENK, VPS4B, DCLRE1A, MAX, LHX4, GPHRA, ADAM9, MTOR, TRIM37, CDC42, OXGR1, SNX4, MAP7D1, KCNV2, EXOSC7, SCIN, MDM2, LMNA, YBX1, TRIM68, HOXB13, H4C16, AVP, IKBKB, ALDH18A1, RRN3, FGF7, TRPV5, WNT3A, RAG2, COG4, MAP1LC3C, ALPK1, CUBN, CDON, SOS1, IL4R, UBE2G2, TNNI3, RD3, TAF5, VSX1, MAPK3, CX3CL1, CAND1, RNF123, PDXP, EDN1, AIFM1, ADORA2B, HAVCR2, CLCA1, PIAS1, KCNC2, RAB22A, RUNX1, LRTM1, ANAPC2, DVL2, USP16, HFE, WIPF3, MSN, OR2T3, CORO1C, ERCC1, PSME2, SLC22A14, NEFH, PKN2, DENND1C, GDF3, PEA15, WT1, ROCK1, ZNRF3, SLC12A5, PHF1, OR7A17, LTC4S, ATP1B2, TXN, BCL11A, CDK5, HS3ST2, SKAP1, IL10, SNW1, TMEM102, SAMM50, FGF8, JADE3, S100A14, USH1G, RIMS1, TSPYL2, NDUFS5, BAIAP2L2, CCNA2, NOG, NR1H4, EPB41L3, NOL8, RAB12, HIP1, B9D2, AHCYL1, SLC22A13, HLA-DQB2, ADGRB3, EPHB3, H4C14, RASGRP1, PQBP1
Column: pone.0200003.s006.txt--Unnamed_420

Genes (388): FGB, RANGRF, HAVCR2, ARL6, UFL1, TH, OLA1, CACNA1G, ARHGEF7, KCND2, ZSCAN1, TNNC1, SLC9A6, CCL19, CEBPB, UBE2H, ID2, SMO, NANS, PRKCE, ACE, WNT11, RHOB, CYP24A1, CKAP5, KBTBD3, ITGB8, PRKCA, VPS25, RNF6, MYOM1, PRKAA2, OXTR, CASP8, CALD1, MECP2, CNR1, EGFR, ATP2A2, CDKL5, ILK, OR5T2, CHIA, INSR, SFTPB, THBS1, TBXAS1, NCOA6, CCR2, FERRY3, LAMB1, JAK2, ARFGEF2, MTUS2, SHC1, SOX10, TET1, SRGAP2, HRH3, POLE3, OTC, ZEB1, ATF7IP, CADM1, ATXN1L, LTB4R2, CAPZA1, ARHGEF33, SMARCA2, PDCD5, ANKRD49, ERBB2, SLC13A1, EPO, PDCD10, COX5A, CTRB2, CRTAM, CYP4F11, SIK2, OR2K2, PACSIN1, CPA6, SLC4A10, NPR2, ATP8B3, NEIL2, PGM2, NFAM1, FAM3C, ERRFI1, CX3CL1, ARHGEF26, NRIP1, RB1, PLA2G4A, EHMT1, INTS13, CD300A, RAB11A, ELANE, HSPA12A, SORBS1, IFNA10, CHST6, LCK, BANK1, POLE, ATP2B3, CTNNA2, PRSS16, ANAPC11, OR10R2, ABCA7, LTBP2, BCL2L11, NIPSNAP2, FBLN7, GPLD1, SYT11, LAMB3, OR2W1, DEFA4, ANKRD1, SNX12, DRAXIN, ABCC8, GSTP1, GSK3A, PGK1, ITPR1, HMGN5, LMAN2L, DCT, NRP2, CA7, SHANK2, CCND2, DHRS2, BIRC7, MCM2, TXNL4A, HCK, RXRA, OR2V2, PPIL2, ATP6V0A4, FPR1, SPRY2, H2AC20, ALOXE3, DOT1L, ATP5MC3, RACGAP1, MYH9, PAWR, ZMYM1, SPTBN2, HDAC2, TFAP2C, ERI1, USP20, GLS, LTF, PRKCSH, ADD1, CATSPER2, RUFY1, POLR2G, IRF9, SARS2, FBXO45, TRPM5, FECH, FOXL2, PPM1E, AKR1C3, ATG9A, EP300, TMX3, OXCT1, COBL, SNF8, BGN, CDC42, H3C4, CEP70, CFAP58, CCKAR, OR6B2, DMXL2, ASCC2, CDC27, STX7, CCR8, PEX19, EPHB4, NUDT7, KCNJ18, MIB1, CDK13, PBK, CASP1, CBLL1, KIF20B, PRLR, TCF4, MFSD2A, PSME4, IGFBP7, CUL7, NYX, MIPEP, ZNF675, SRD5A1, DAG1, COX7B, ATP1B1, GPR68, CTSB, PIF1, RAPGEF2, MAPK1, IGL, MYF6, NLGN3, ARHGAP8, CTHRC1, BLVRB, ATP5MC1, OR8A1, PDE4C, PMPCA, TFAP2A, SKP2, UCHL1, CHMP4A, OSBPL3, GPR143, NPY, TRAT1, SDHC, BMP6, APOB, CCL21, GPS1, PPARG, CCL5, PRAMEF6, NRXN1, ZNF281, NGFR, BAIAP2L1, CYP4A11, CBLC, CCNE1, NCF2, SOD1, SF3B6, RPS21, SYT17, SPTB, ABCB7, MEF2C, STK32A, RPS27L, SALL4, SPOP, DLC1, FSTL1, TG, ZACN, VDR, HSPA1A, ANKRD50, HDDC3, COA3, SRGN, GLS2, MTHFD2, ASB2, EBAG9, ARL6IP1, HK3, DTWD2, FOXRED2, SPON2, LIMD1, CCL13, IFNA2, DEFB1, KCNE1, MAPK8, STMN3, RHBDL2, CD226, FGFR1, TYRO3, SEZ6, FFAR4, SLC6A16, PRPF6, SLC7A11, FOXB1, GRIK3, TAB1, ADIPOR2, CLEC2A, TUFM, PTGES, ELFN1, SOCS4, APBA1, BIRC5, FOS, SYT7, TRIM5, NABP1, SYTL2, ATP5ME, YRDC, PLA2G1B, ARAF, NDUFS6, OR51D1, PTK2B, LMX1A, FLRT1, DTYMK, H4C6, RPL29, SEC31A, GRIN2A, SMNDC1, GNG13, ZNF16, ATOH1, PLPP2, CHAD, GRTP1, XBP1, TBX3, F7, SORD, PEX5, PPARGC1B, WRN, STK24, MSH3, CRH, APOE, SGK1, CELSR2, ESRRG, PPIF, DVL2, NEDD4L, CEP43, EPB41L5, SNCG, E2F1, SMPD4, POU3F4, WNT5A, GLI2, SEMA4C, WNT10B, SLC9A7, GSK3B, SEMA3B, ISL1, CHST4, SLC39A6, FXR2, BRSK1, DMRTA2, SPP2, NEFL, TASOR, AP3M1, LIG3, CYP2C18, KIFC1, PRMT6, MYLK3, TAOK2, SCARB1, EBI3
Column: pone.0200003.s006.txt--Unnamed_421

Genes (390): ALX4, MAPK1, POLG, ROPN1B, ENTPD2, NRG3, ZPR1, APOA1, ING3, VAMP7, F2RL1, EGLN3, TNFRSF4, FGF20, UBC, PELO, PTH, GPS2, IL10, FGF19, ATP6V0A2, SLC25A1, PKD1L3, CALU, PTGIS, ITGA4, SKA3, KIAA1549L, SRXN1, DDX41, OSM, KCNIP3, CNGB1, NFAT5, MPDZ, AXIN2, PTPRJ, CLEC1B, AARS2, SLC27A1, ASS1, PARVG, DHH, IGF1R, CDC25A, KIT, MRPL10, RNF149, SCRIB, FLRT2, TRIM13, SLC26A9, RAMP3, S1PR1, MED1, MYOC, RPL11, ZBTB16, F2R, OLFM4, EIF3L, CWC15, IFIH1, SMARCD3, GNMT, SEC22B, IGF2R, SSBP1, PRLR, DYNC1H1, GABRD, LENG9, RTN4, UCK2, HAP1, CELF4, ADM, ABRA, HRAS, OGT, BID, RAP1B, EEF1E1, JUN, CLCN3, ISG20, EIF2AK4, PGK2, PSME3, SWSAP1, SMPD2, RYR1, ELANE, AQP1, S100A12, NUDT16, ATXN1L, TRAPPC6A, NPPA, EVL, CCL24, ZNF335, TRAF6, GALNT16, APOC3, BABAM2, WDR5, WNT9A, ABI1, PIWIL2, INSIG1, CTTN, GUCY2D, DHX9, IQGAP3, PDE3B, NRXN3, BGN, H3C10, PDE2A, PRAMEF12, PLPP3, NOD1, CYLD, OR5F1, PPIF, KLHL28, ABCA1, MEOX2, RCC1, TFAP4, JAK2, ARMCX3, GAS6, CBLC, STAT5B, TREM2, MEFV, BBOF1, SOX8, MRPS7, CAPRIN2, NFKBIA, ZP3, GJA1, SIN3A, PSMC1, IL10RB, MT1G, NADSYN1, GK2, PDE6H, RPP21, DDX47, SLF1, EGF, EPHB1, ACVR2A, SELENOI, NRG1, CEP41, CALR3, P2RY12, BST1, ID2, NMUR2, KRAS, HSPD1, MAPRE1, CLSTN1, IL9, OR1A2, GNAT1, NUP188, LRP6, OR11H6, GSX2, EPHA8, CDC50A, GPR15LG, SS18, KCNJ10, RASGEF1A, ZCCHC8, CARM1, HIPK1, P2RY1, PDGFB, MED13, IFT140, GRK2, PFN2, FBL, NCK1, MYDGF, HEXIM1, TMEM150C, HTR4, MYO1A, RPA4, CDS1, PLA2G4B, TSKS, IFNGR1, ABCC9, JPH2, PLAU, CCDC40, HLA-A, UBE2C, MED12, OR5M1, LCMT1, APBA1, CNTN4, CD99L2, NUP133, SUPT5H, OR51G2, RIMS4, COX11, ZNF35, FOXO1, DOCK2, CTDP1, TOLLIP, BMPR1B, SPATA18, P2RX1, SPINK13, RPL7L1, SI, TACR2, SGCG, CEBPG, HTR2A, CCL11, IL6, SMAGP, INSR, RTN4RL2, GRIP1, TOMM40L, BBS4, PTGER3, VPS4A, TNFSF4, PML, CAPN7, KRTAP10-4, GATA3, NIPBL, EDA2R, LAMTOR4, CITED2, DLG1, DENND1A, CARMIL1, TENM1, EDAR, PDPK1, ATF7, APAF1, FOLR1, GAS2L1, KCNA5, EEF1A1, ATP6V0C, FASLG, CD4, REC8, TMEM109, BASP1, HEYL, TSPO, LYPLA1, ZBTB17, EHD1, NOCT, VDAC1, MTCL2, LTK, RAMP2, PDGFRB, CC2D2A, SGSM2, CCDC85B, SLIT2, BAK1, GRM3, ENSA, UBA6, CORO1C, P2RX5, STK32C, TDG, UBE2L3, TIPIN, RAPGEF1, VMP1, OR56A4, PIK3C2A, XRCC2, SYCE3, TCP1, PCGF5, POMGNT1, PLA2G2A, COBL, SMAD2, USP19, FAT4, OR52A5, TFCP2L1, RPS4Y1, AKAP1, ALDH3A2, CLDN18, SPINT1, PKMYT1, TMPO, GDF6, TFPI, DHTKD1, TGFB2, WDR7, WNT7A, COLEC11, IDH2, NR3C2, GHRHR, IRF3, CNOT2, PAX6, CLTCL1, RFT1, NDUFS1, PDHA1, KCNK17, LDLR, GRIA1, SLC9A1, HLX, KIDINS220, IL9R, OR2T29, PBLD, RPL5, GNAQ, SLC32A1, WAC, L1CAM, KCNQ5, BMP4, PPP1CA, H2AC21, UQCC2, IFT56, PLA2G6, SNCA, ERCC4, CXCR2, LHX5, TEC, FGR, HAUS5, S100A8, CPLANE1, BAD, RPS15A, PPME1, STT3B, BCL2, CAPZA2, DUSP18, BICD2, ZKSCAN3, ACSL4, ITGB1, RXRA, DNM3, CARD11, RIPK2, NCKIPSD, UBA52, PSMB5, TRIM23, PCDH1, ANAPC16, LATS1
Column: pone.0200003.s006.txt--Unnamed_422

Genes (390): NPAP1, FBN1, TTLL5, ABCC4, OR2T34, INPPL1, SOX13, KNL1, AQP8, PCBP1, KCNC3, LTF, ARFGEF1, SRGAP2, ELOA2, EIF4E1B, CTSK, TIMM17B, CLEC1B, ELMO2, CDC27, MDK, PCDHAC2, SLC30A8, CCNB2, CYFIP2, UXS1, KIF3B, GPER1, C1QB, BMP5, MYL9, CADPS, EDNRA, CLN3, JAG1, NME1, SPG11, PPIL2, PRPF6, PAG1, DUSP9, COL13A1, CCK, CCR1, CPZ, CALY, DYNLT1, AP3M2, EPHA4, NCKAP1L, PLSCR5, KCNJ8, AK2, GRIA1, CCL14, KLF4, NEFL, ASIC4, RNF8, F2RL1, LHFPL5, KIF21A, CEP192, CRKL, GALNT14, TLE1, SIPA1, RAPGEF2, ASPNAT, NLN, ARHGAP40, LIG4, HMOX1, ELOA, P2RX6, ABCB11, PSMD8, LEP, CD38, CREB3L1, ACACA, NDUFA10, IL3RA, SLC16A10, CDH17, NTRK1, OAZ1, SLAMF1, SLC2A1, PKIB, LCE5A, WASHC5, ESR1, DDX10, ATPAF1, OR2AG2, GLMN, TRIM41, LEFTY1, TNP2, PSMA7, TLR9, ADPRH, CCM2, CHRNA4, KLF9, GRK2, GJA1, MEX3C, BAX, ETS1, FAS, C8G, TAF1, IGF1R, HLA-E, SLC5A5, P2RX7, PMP22, BRMS1L, IRX3, FGD6, ANAPC15, HGF, FLT4, LDHC, ADIPOQ, H3C1, VDAC2, WEE2, PRKD1, SGCB, MAPK1, HHEX, ART5, CFP, H4C14, GRB7, GRIA2, MYO1D, DAG1, OR1D2, INS, OR51B6, CTCF, GALR3, ITIH4, SUN2, LLGL1, EIF4A3, SYT11, KLHL17, GNAS, INPP5D, RTEL1, THBD, CHD3, CYP26A1, GJA5, MYBL2, MEIS3, UBE2N, PIGH, PARK7, PXN, SACS, SPRED2, ATR, KCTD13, IDH3G, IRS2, NFIB, CDC16, SPOCD1, KCNK3, TRIM36, HOXA5, CCDC47, HJV, UBE2D3, RBMY1D, ITGB1, NDE1, APLP2, HSP90AA1, DND1, RASL11B, SBK2, RAB1B, ICAM1, ORAI1, ATG13, KLHL22, CCL11, TSEN15, TGFB1, ACOD1, XIAP, PDIA2, ZMYND15, MAP3K1, KCNH1, BST2, OR13C5, TBC1D3C, UBN1, PSMB11, GATA6, CPA6, MAP3K7, PSMB3, HSP90AB1, PYCARD, ATG5, PMS1, OR2T27, USP17L4, NOC2L, PGD, WT1, ATF5, ZP4, CAPN6, IRAK1, BCS1L, PAWR, AADAT, EBP, CCNF, LRP4, ARHGAP26, TAF10, GADL1, IKBKB, PTPN11, TEK, NDUFB11, SAMD4A, RPS19, CLEC4G, CHEK1, PDX1, PKN1, RPA2, LRP6, GLB1, MYC, SYNGAP1, SAYSD1, OR6V1, GAB1, DPH6, EIF2B5, DAXX, TMEM184A, MAFG, KRAS, PSMA4, PSMB10, HLA-DMA, CCDC63, GTF2H1, DEFB124, RPS6KA4, SPTBN4, PCYT1B, RETREG3, XBP1, MMD2, GRHL1, ADCYAP1, MKS1, SOX5, HP1BP3, SMAD1, OSBPL3, TBC1D25, UCP1, ARG1, ZNF100, NR1H2, SETD7, TNN, RWDD3, OR13C8, CLCA2, CD1A, FOXO3, TNIP2, IL18BP, TPR, PIK3R1, FBXO7, TMF1, BCDIN3D, PACS1, WEE1, ZEB2, PRELID1, PSMD2, ABL1, DLX5, CASR, SRF, OR52B2, ABHD2, CD1C, CACNA1C, CAMSAP2, KIF20A, RAP1B, ECE1, NOTCH1, OXT, MAVS, B4GALT1, COL16A1, TRIM8, CLEC7A, TAP1, EFNA5, ATP2B2, UIMC1, CCND1, TLR2, CYBB, MEGF8, PF4, DTWD2, USP4, GCLC, OR8H2, TXNIP, ZHX2, CDK5, BDKRB1, AKR1B15, PLA2G15, RPL5, GLRX2, MSL2, AJUBA, SLC10A4, CFTR, FEM1B, ENO3, CARD18, HEY2, GHRL, ACSL1, ELL3, MORF4L1, MAPK14, SLC8A2, MRTFA, RPRD1B, STAT5B, HDAC3, CSPG5, FIS1, ZWINT, SLX4, FLOT1, PPP4C, CEP85, NISCH, BEST3, RAB9A, FASN, DOCK8, KCNQ2, LONP2, LDLRAP1, LRGUK, ITGAM, OFD1, TNFSF18, PARP1, TMEM167A, GSS, SETMAR, CAMK4, PYGB, ADD1, YES1, IFNA4, ERH, BCR, CPEB1
Column: pone.0200003.s006.txt--Unnamed_423

Genes (390): APP, PIH1D1, ESCO2, NUP50, NANOS2, PTGIS, JAG2, CALR, FCGR1A, DPEP2, XPO4, RGS12, HMX3, FZD3, SOD1, EFR3A, PCBP4, RALGAPA1, PDK1, PLN, SP100, OR7A10, FSTL3, NR1I2, SLC7A8, HIPK1, CELA2B, SMYD3, PSMC6, NOTO, HGF, SHH, NEK4, NET1, RPS6KB1, MAP3K2, BMP4, LPAR1, ANAPC15, ATP2A2, DPY19L3, SLC26A1, DAB2, HMOX1, HLA-DMB, RBM14, SLC25A37, IFT122, ITCH, SBDS, RTN4R, ARHGEF4, CENPA, GLRB, EDA2R, TWIST1, CHRNG, NUDT1, SYPL1, TGFBI, KAT2B, PKNOX2, ANAPC5, ZMYM2, PTPRU, TBC1D7, PSMD14, TAP2, APOE, HMGA1, DNAAF5, SAA1, MYF6, SARM1, HPCA, FOXO6, LNX1, GPC6, CPNE6, PSMC1, HLA-DRB4, HFE, GPX4, SLC39A1, STX19, RPN1, ADRB2, TNFSF14, KCNB1, CHST3, TSPEAR, TRIM28, VTA1, DDX59, ATP6V1G2, GAS1, ADSS1, KISS1, IL10RB, UCN, HOXD9, PCBP2, GPHA2, RIPPLY1, MAP3K3, CCDC15, AGPAT5, TYRO3, SCNN1D, EGFR, BTBD10, CD247, LIMS1, POLR2D, CACNB4, TGFBR1, RPL23A, CCT8L2, USE1, STXBP5, FOXD4, PRKDC, AGPS, SLC30A10, DEFA1B, TIMM8A, SNX21, EEF1A2, HTR2A, TSPOAP1, EPO, SSTR4, CBX5, GPR68, PLEK, CNOT6L, TPR, BRCC3, WIPI1, CPS1, ING2, SMN1, SOCS3, ATP2A1, MTCL2, MST1R, SLC25A21, ABCB6, HEY2, OR2C3, JUN, GRIA3, SCN1A, HCN1, HDAC2, RGMB, TDG, LDHC, EIF5AL1, SOX9, ADAMTS3, SLC26A5, ELP1, HSPB1, ZGLP1, EPOR, ATP5PD, TMEM119, SLC16A8, PDGFA, G6PC2, KATNB1, CRABP2, ABL1, OR1L8, HNRNPD, GK, GLIS2, VPS16, VPS45, SPTBN1, DAP3, AQP6, MAPK11, HYAL1, BCO1, SELP, QSOX2, ITGA2, SRC, UBE2V2, CXCL8, TNFSF12, PPP1R42, RBBP5, TENT5A, H2AX, WNT5A, SHCBP1, ALPL, EP300, PTBP1, SERPINA12, CPEB1, ATF4, WEE1, MAGOHB, CCT7, CHD2, OR2A12, KRT20, RAB35, TMEM150A, HACD3, MRPL11, KAT5, CCK, MET, HES5, ADCY3, QRFPR, YWHAE, TSPAN17, ZNF691, XPC, TBC1D5, OLFM3, TTN, TBC1D24, ABRAXAS1, ARPC5L, TP73, SRA1, PIK3R5, TSSK4, WNT1, CAV1, MEN1, NRAS, GRIK5, ACTB, SSNA1, PTPN21, AARSD1, PSMD12, CASP1, HSPB2, STYX, POLI, DEFB129, CCL4, TRIB1, LGALS3BP, EDN1, HSPA5, H2AZ1, PSME1, PSMD10, TNFRSF21, DNAJB2, ELMOD2, STAR, TRIM69, EXOC2, CCL19, GALR1, SMPD4, PLXNB3, PPARGC1A, KCNMB1, OLFM2, LITAF, KPNA3, BGLAP, DDX1, KIDINS220, RAB8B, NR1I3, FGA, WDR75, OR10P1, MTIF3, TRMT10A, RIGI, NES, INSL6, TESC, M6PR, GP5, RNPEPL1, OR8A1, H4C1, PRKD1, CYFIP2, RBM18, HYDIN, NDN, AGO3, HOOK3, TAOK2, LARGE1, KRTAP12-3, IFNAR1, ME2, NTHL1, ICOS, ARL2BP, HDAC1, COXFA4, DPEP1, ISG20, PHYHIP, TK1, H3C4, SPTB, TDRD7, ARG2, NME8, S1PR1, CD38, CPSF1, MAPK1, RAB17, BST2, RAN, OR51M1, NKX6-1, GAPVD1, PPFIA4, POLR2K, EGLN2, DIPK2A, TUBA3D, GNB3, SERPINF2, TAB3, MTDH, KAT6B, DENND2B, TRIM16, HLA-DQB1, EDAR, ESR1, ING3, UTY, SSTR3, SCN8A, ERN1, MRPS35, ELFN2, SPHK1, RAB11B, IKBKB, QKI, HMGCS1, C2, ACTA2, IGF1, DSTYK, SHARPIN, TOP1, PARK7, PPP1R16B, CLEC6A, NCOA1, BIN3, ROBO2, AP2M1, DNAJA3, EIF4A3, FUZ, ZFPM1, EPHA4, SPINK5, UBE2S, TARBP2, PSMD11, SDCBP, ING4, SRF, AQP5, PTPRJ, BCR, ASAP3, SIRT2, VLDLR, RIC8B, EDEM1, SLC1A5, ACTN4
Column: pone.0200003.s006.txt--Unnamed_424

Genes (387): CCAR2, SPTBN2, IFIT2, SLCO5A1, SLC10A4, FXN, ROCK2, KLF15, AZU1, LSM3, INHBA, MRPS12, ALDH6A1, CDH5, MPV17, NEFL, FER, C1S, ELP4, FRAS1, FAN1, NDUFS8, ARL13B, PEAK1, SLC9D1, ATP5PD, KCNA7, COMMD1, CUL1, TSPY1, ANKRD1, ELMOD3, TLR10, RORB, SMARCAD1, GAPDHS, IMMP2L, CTF1, DPH6, HERC5, AQP1, TGFBR2, SLC46A1, CRTC1, SERPINE2, RAC1, DMRTC2, CEP43, MBD3, HSF1, GPHRB, COX7B, PRKAR1A, PLK3, PAX4, JPH2, PLA2G2A, RPS27, KIF18B, OR14A16, OR4K1, OR6J1, WDR83, LGALS9, MAPK11, ARX, GEMIN7, ISL2, NNAT, CDK6, MSX2, SPPL2B, SEMA3B, COX4I1, TRAF5, SGMS2, EXOSC3, IFT22, BIRC2, MTOR, USP9Y, TRMT10A, FGF1, BAX, PTPRO, LCE1D, RTN4, PADI6, PTPN1, CPT1A, BCL2, APOA1, UBE3A, ITGB7, LY96, SLC25A34, CBX3, TNFRSF14, DMRTA2, TCF3, UPF1, OR10A5, PIK3CA, RPS27A, PRDM5, IFNA14, HPS4, ANGPT1, ACTR3, SRD5A2, SACM1L, ARHGAP33, RBM38, PLEKHA2, ABL1, PPARA, ERCC2, USP28, PSD3, ATP6V0A1, WEE1, SBF2, CHMP4A, FFAR1, WRN, CAPG, NPHP1, SYNPO2L, JUNB, PTPRR, IL6, NEUROG3, DCD, GPHN, CLDN3, NR2E1, CDH1, KCNS2, RPS15A, KLHL8, STMN2, TLE3, KCNC4, TNFRSF1A, YBX3, FKBP1A, ITGAL, ATP6V1G2, THOC1, IQGAP2, VPS4B, ANXA1, BUB1B, HSPH1, ACTR3B, IFNA16, CSPG5, DDX60L, OGDH, PRDX3, TBP, LATS1, BMP7, DHH, AKAP8L, PI15, HGF, CREB3, CDH10, KIF14, MRPL38, ADRA2C, DCAF13, NR4A3, TMPRSS6, MATN2, CYFIP1, CLIP3, TFDP1, PGLYRP4, CSNK2A1, PRKAR2A, MRPL53, PRELID2, SFTPD, RBM5, MED21, OR2A1, EPB41L4B, PTPRU, BCL2L1, HRAS, CIITA, GP1BA, OPHN1, FMN2, MRPS9, SLC13A2, FLOT2, RARG, PSD2, SPTBN1, ARHGEF2, TMEM216, PML, RAB20, RACK1, NUP153, KISS1R, PTGR2, KCTD13, NCOA6, ANKRD6, ADCY3, CDKN1A, APOC1, DUSP3, DOC2B, VAMP7, TBC1D10B, FOSL2, NUP93, FCGR1A, OVOL2, NFKB2, CRISP3, KIT, MYOG, RASGRP4, CLOCK, KPLCE, DNM2, CTDSPL, SEC23A, RAB7A, MAPKAPK2, ABCB7, MAP2K1, UBR5, ROS1, OR51Q1, NCK1, CRKL, WNK1, SYNPR, CXCR4, KCNJ4, MAP2, H2BC14, SLC13A1, SYK, HBA1, DDX5, ALX1, IFT20, EGFR, GPSM3, AP1M1, RAB14, RAB3D, FADS3, MRPL4, CDKN2A, RERE, SF3B2, LAMA5, STK10, P2RX6, KDM3A, PPP1R9B, SORL1, GRIK5, PDGFA, UCP2, CCNB1, HSD3B2, CLN8, ZFP91, EYA1, IGF2, HRG, CDON, RARA, DPF2, STAT3, SMO, NEK3, NUP35, OR7A5, KRT222, HSPA8, ADAM2, ACAT1, TGFB1, OPRM1, DUSP1, SPEF2, ITGAX, ZNF304, HPS6, DGAT1, DLX1, PSMB5, TRIM22, NCR3LG1, GCH1, IQUB, GRM6, NLRC4, RAB6A, GRHL3, CACNB2, PRKCB, SDC1, CHST3, ATP5F1A, STS, AKAP8, CYP26B1, CDC42, TPRA1, PTK6, TAS2R43, TULP3, DPP10, WNT7A, KIR2DS5, PGLYRP1, SNPH, LRIG1, FOXJ1, PIM2, SEMA4C, STOX1, SERTAD1, GPC3, FANCM, APBA2, TNR, MTAP, PTH, NLRX1, ADNP, H3C3, DCAF7, MUSK, OR5AK2, ARFIP2, CNKSR2, SIX1, DEFB115, TESK2, SLC35B4, BCKDK, NECTIN3, SLC35B3, SEC13, NF1, USP21, SIPA1, FKBP1B, PHYKPL, GPD1L, ATP5IF1, BPY2, ANK3, HAL, HTRA2, PRKAR2B, TBC1D3, ABCC2, NOG, CRYL1, ANO2, MYH10, WNK4, RASA4B, OR1B1, APOE, ATP8B1, TLR6, INSIG1, TTYH3, ARRB2, PUM1, GALK1, ARHGEF9
Column: pone.0200003.s006.txt--Unnamed_425

Genes (387): TGFBR1, P2RY12, SCIN, GRM1, CELSR1, ANTXR2, RAPGEF2, HMBS, RPL12, NECTIN2, OPRL1, DLG2, ATR, RPL19, OPN1MW, MEI1, SDC1, DLST, LASP1, PRIM1, BNIP2, MAGT1, OR7C1, SLC10A2, ADAM28, ACER2, GABRR1, YWHAQ, TNF, ARPC3, YBX3, IGLL5, INPP5D, RBM10, NACC1, IL18, MGST2, HNF1B, NUMA1, HSD11B1, TRPM3, CFTR, GMFG, AACS, IGSF5, NT5C1A, KCNJ18, UQCR10, IRF5, COBL, PRKCQ, CORO1A, TWIST1, WDR19, EXOSC4, TMEM161A, ZNRF4, FGF4, GREM2, SLC44A3, DIDO1, SET, CARM1, CETN2, RFC4, PREX1, EGFR, CTBP2, TFAM, PALLD, PPIF, RASA1, SHH, ADCYAP1, ZBTB16, PPARGC1A, KCNJ10, DAXX, SCNN1D, PSMC5, ALG14, POP1, BRMS1L, CRHBP, NACC2, GNAI3, RPS21, PFKFB4, GLB1, OR5H14, GLIPR2, SMAD7, RAB14, G6PD, CPSF4, GRIN2B, POU4F1, CHMP1A, PNCK, FGR, SPAST, APC, PPARD, HNRNPL, CORO1C, MAP3K4, MTSS1, CUL4A, MAX, IFT88, UQCR11, ABCC3, ZPBP2, NDUFA10, TMLHE, RAD51, NIP7, PTCD3, KCNJ14, DGAT2, CHN1, GATA4, DDX1, AGPAT3, AIMP1, APOE, RALB, GRM7, PAWR, VASP, TXNDC8, HK1, SKAP2, ADGRE2, POLR2L, MDGA2, DIXDC1, TIMM17B, FLOT1, LRP6, SOX9, EDNRB, ATG5, TGFB1, ROBO4, KCNK4, GSTM2, ADAM17, NTRK3, RACGAP1, HMGA2, SYN1, SORBS3, KIF14, LRP4, PRDM5, FEM1B, S100A9, SLC5A5, CALM1, DCUN1D4, CDCA2, MAP6D1, IL17REL, EIF6, RAB27A, SPTA1, DPM3, DCAF1, ADA, SNX9, VCAM1, POLR2E, MYRF, PML, NCK1, AMPD1, MMP26, PRKCZ, PPP3CB, KDM7A, AXIN2, SOD1, LITAF, STX4, FLRT2, UBE2K, TMED9, DEPDC5, NFKBIL1, PAX6, EED, CLDN7, TMF1, PDE4DIP, SIX2, LDHB, DUSP10, RPS27A, MRPS35, ANK3, GOPC, SPATA32, PKN1, OVOL2, CERT1, THRA, FOXO4, KRT2, RRAGA, SCX, TNFSF13B, HDAC5, WFDC10B, UBE4B, OR13G1, FHOD1, NCBP2, AKAP6, AP3M2, AFF3, SLC25A23, IL15, OR2J1, PRKCB, NDUFS7, INO80B, EIF2AK4, MRPL39, ADRB1, NUP54, CLTA, SPHK1, RETN, YAP1, CALCOCO2, AQP8, GRM4, CDK10, CAPN7, PITX1, RHOXF1, PRKRA, BCR, GBF1, TMEM100, TP63, TRIM11, ADCY4, CCL19, PTCH1, AKAP13, MSX1, OR51I1, C1orf210, FKBP4, EPS15, SND1, IL1RN, PKHD1, RAP1A, USP2, PROX1, VEZF1, CST3, SBF1, PLK2, HACD3, ERP29, CACNA1E, THY1, HMGB1, CDK14, RNF112, TTLL11, POLR2A, SLC25A51, NETO1, MTIF3, ENG, PSMB11, FGB, MCM7, SELENOS, STON2, FIS1, TAS2R1, DCN, ACOT2, RAB6C, PTPN23, KCNH6, ANXA2, SMO, SRF, AFF2, CNOT7, HTR2A, MAPRE1, THRB, RPS6, APIP, STIL, CD81, COX5A, RASGRP1, RUBCN, LAT, ENPP7, CPSF7, RORA, RANBP6, ANXA1, TLR10, RPL9, QRFP, CCL5, OR4C16, ST6GALNAC6, GTPBP4, MTMR2, ARL8A, DAP3, TCIRG1, ACTG1, CDK5R1, SLC35F6, STYX, ADORA2B, PAFAH1B1, SP100, H3C6, NEUROD2, ZNF830, SUCLA2, WDR81, MOSPD3, MAPK3, CXCR3, H1-5, EHD2, GPC3, ESPL1, TRPS1, PLVAP, NR3C1, PPP1R15A, SLIT2, UBE2V1, TP73, INTS12, LDLRAP1, MED30, PAPPA, SYTL5, CPA6, CAPZA1, TMOD2, WNT4, NSD2, DNAAF19, CDC14B, OSGEPL1, F2R, PSMA2, CAPZA2, DDI2, ITPR2, CREBBP, FSTL1, INSR, LRRC55, GRIA1, SPTLC2, BCAR1, OPA1, RASL12, RAP1GAP, ADGRB3, SLC16A11, MFRP, DHX8, BTBD9, ASCL4, SLC26A6, ZPR1, SLC9A6
Column: pone.0200003.s006.txt--Unnamed_426

Genes (390): DGKD, STAT5B, SOX17, RBBP6, ANO1, AVPR1B, CDK3, SMAD5, HTR2A, ADAR, PDX1, C3AR1, PSMD10, CPQ, RRAGB, IL6, RNF112, PLA2G2A, GNAI2, CDX4, MAD1L1, NCK1, TMEM240, POLR2E, POLR2F, SALL1, DLL4, RHNO1, GLO1, ST6GALNAC1, BLOC1S4, SLC9A4, SRPK2, VEGFA, ACHE, RTN4RL1, NPPC, CCR2, RNF152, NPHS1, PNPLA8, CNGA4, DRAP1, LRPPRC, DNAJC1, INHBE, BAG4, SOCS2, SMOC1, CALHM1, WAS, SMAD3, TPGS1, PRMT1, HSPA8, NKX6-2, CPZ, TGFB1, PRKCA, NLGN3, SRPX, CYP1A1, CTPS2, SBNO2, SEC24D, CRY2, RPS13, CAPN7, H3C11, MSH6, NSD2, PLCE1, AURKA, IFNA5, NGFR, HERC4, VAV1, CPAP, PIN4, NDUFA10, AHSG, NUPR1, SSTR3, MYO1C, CALM1, BBS9, LEAP2, ATF4, PSTPIP1, SPX, DHODH, DGKQ, BECN1, PTPN22, MSH2, OR8H3, CXCR6, P3H4, GPAM, HOXA10, BBS4, ANXA5, MRPL57, ACVR1, HTR3A, HAP1, RSPO2, CLEC7A, LIMS1, MRPL36, PPARGC1A, PRMT6, LUM, INSIG1, ARFIP2, ENTPD2, IL18R1, TTLL7, CNN3, KIF26A, TNFRSF18, RBBP7, PDCD4, ADCY1, PRKN, VLDLR, CSF1R, ANO9, CAPN2, KCNIP1, SRFBP1, COXFA4, CYP4F12, SYT3, TSGA10, STARD3, IRX3, PYCARD, PEX5, LMLN, ASPDH, NSMF, SLC47A2, CHRNA10, KRAS, CKM, DDRGK1, ATP8B2, JPH1, CAV2, TPR, GRIN1, KCTD13, CDS2, RAB20, PCDHGA8, HPN, TEX19, STX4, SQSTM1, MPG, ATP5MG, SGCE, SLC46A1, NDUFAB1, TNFSF18, CXCR4, IFT27, GSK3B, POLR1C, LMX1B, IL27RA, CADM1, H2AC16, PAFAH1B1, GPR183, PKN3, CX3CR1, SERAC1, PPP2R3A, SPPL2B, KLF10, GUCA1C, PIP5K1B, GLRA3, E4F1, TSPYL4, DMTN, COMMD9, RGS11, ATP5MC3, OR1D2, AMH, TRMT5, CRKL, MED30, GPD1L, PRKX, RAB11A, TARDBP, ARPC2, SEMG1, TRIM37, PHOX2B, EREG, IKBKG, CDK5, ZNF718, CD46, SEMA5A, CC2D2A, LPAR4, RSPRY1, GLIPR2, PGLYRP4, PDE6G, SPRR4, UNK, GNRH1, IQCF1, NUP85, APOF, C8B, ZMAT5, SEZ6, DNAH10, MOCS2, GSTP1, CD40, ABAT, PSMD4, TPH2, EGR2, SLC45A3, POLR2J, S1PR1, CSDC2, ECE1, SPA17, GSPT2, PSMD3, FGD2, DHX35, MTHFD1, GOSR1, WNT3, ABL1, SOX8, ANXA6, REC8, UCHL1, SNX9, CCNT1, MUC20, GDF9, RPS14, TNP2, PQBP1, FOXO3, TNK2, GGT1, RALBP1, NEK3, VPS53, VASN, COASY, SNCA, AKAP1, PRKRA, EEF1A2, MRC1, PTPRS, KAT5, NDUFC2, P2RX1, GOLGA7, DDR1, MAPK14, HFE, FBXW7, GNA13, UBC, MYO7A, CDK1, CRHR2, TNFRSF10D, CTSB, TAS2R8, MAP2K2, RNF34, HLA-A, DCAF1, LLGL1, DAGLA, ACTA2, NLRP2, SLIT2, INTU, TSHB, PRKAB1, EXO5, RPRM, SNIP1, ALOX5, CHCHD1, TNIP2, RUNDC1, ENO1, RBBP4, ERRFI1, RACK1, PGBD1, DAGLB, NFKB1, HOXA2, B2M, PACSIN1, HAND1, DIO3, LRP6, CENPM, EZR, MEIOB, EIF3J, TTC21A, SLC6A19, SMAD6, ARPP19, PITX1, EVI5, CAMK2B, PML, TBC1D2B, TANK, AGT, IWS1, LEF1, SERBP1, STAT1, RNF14, SH3BGRL3, IL4, CPLANE2, CAPRIN2, SP1, ALOX12, NHERF2, HIF1AN, TAS2R30, GAPDH, CALCA, JAM2, GDF5, FGF17, TOLLIP, FN1, RBBP5, PTK2, TGFB2, RETSAT, PDE2A, KPNA1, RFTN2, CLEC4E, SLC12A5, ATP2B3, SCRIB, GPRC5B, DNAJA1, PALM, LIPH, PIM1, DERL2, TACR1, OR51I2, TMEM170A, VAPA, PIP5K1A, AQP2, UQCRFS1, TFAP2A, MAX, VPS4A, OR1J1, PDGFRB, VTI1B, RAPGEF5, H3C8, CEMIP, NPR1
Column: pone.0200003.s006.txt--Unnamed_427

Genes (382): ELFN2, SYTL3, CCN1, FZD5, PROK2, RPS3A, AACS, NEURL1, BMP4, ADCYAP1, BOK, ATF6, PLSCR3, GLI2, MCF2, ATP6V0A1, BPI, CACNG8, NENF, DSP, CNR1, JMY, GLYATL1, OR52D1, RMP64, PCDHGA12, DGUOK, HES3, CLMN, GABRB3, PAG1, ABCB8, TIPE1, SLC44A5, TP63, CASP3, CIMAP2, RIN3, GABARAPL1, RIC8A, SELENON, IL5, ETV5, CSRNP3, SLC8B1, POLR2B, PLEKHA1, CDC6, SOD1, PAPSS1, ARRB2, ARRB1, SPTBN4, GGT6, CACNA2D1, ZNF335, CCR8, TRIM6, PRDM16, RAB31, MTMR1, DEFB128, PECAM1, CDC42EP5, MED17, ELP1, IL4R, WDR43, CD14, ABHD2, DLG4, FNBP1, CCP110, VCAM1, PSMD11, THOC1, RTF1, HTRA1, PEA15, WT1, SYT13, CD74, DAB2, VAV3, EPB41L4B, SAXO1, GREM1, TNMD, BCL2L10, PTPN1, ITGB1BP1, UBN1, EIF2AK1, CUL3, GBP1, PRKAR2B, ERAL1, ST8SIA6, AURKC, FOXD1, GLRA1, H3C11, VPS33B, MAP7D3, CARNS1, ASCL3, FGF1, FNBP1L, MASTL, EME1, SETX, OR10H3, PTPRM, TERF2IP, OPRL1, CNGA1, CCT4, CCR4, TSGA13, PARVA, MGAT4C, GLYCTK, SLC18A3, BCL2L1, DAG1, PDE11A, BAX, BIN2, LEFTY2, KLF9, CCL15, CLIC5, CDKN2A, SERPINE2, SNX18, TNFSF13, CCNE1, ANKS1B, TMEM129, MDK, SLC25A22, RASGRP4, SETD3, ITPR3, CES2, KRT71, IL33R, NR4A3, PCDH8, AGXT, ARFGEF1, MRPL33, STON2, MEF2B, ATP13A4, GAPDHS, SOX3, DYNC2LI1, GPSM2, CLCN5, BCL3, PPP2R1A, CCNH, CXCR3, DENND1A, UCP2, SORBS1, C3, NPY1R, WBP2, IRAK2, HCN2, STX3, TRIM25, RNF24, TMEM165, SC5D, HIP1, KNCN, CHRNB4, TESK2, FGFR1, PTK7, PPIL3, AUNIP, SF3B1, SALL1, KIF2C, PTPN12, COL3A1, BCAS3, RRM1, SNPH, FGB, HMGB2, LBP, PINK1, ECM1, KTN1, TBX20, FBLN1, OR1B1, HTT, EFNB2, SOX9, AKR1C3, TRAPPC5, DMD, GDF7, LYN, PDGFRA, MYLK, ATM, MCFD2, SKIC8, GATA1, ATP6V0E1, LDLRAD4, PCYT1B, NR5A2, GPER1, NUDT7, MST1R, HAUS5, HTR2C, SEMA7A, PABPC3, FBXO7, PPBP, RHOG, RBM3, PPP1CC, ADRB2, FOXM1, CDK6, UBE2I, SEC23A, CTTN, ARPC1A, GGN, BTG2, UVRAG, ROCK2, RARA, RAB14, NKX3-1, IRF8, GRIA2, GRM2, GSTO1, KCNU1, FZD2, BRMS1L, GOLGA7, KIF3B, DNM2, CEP162, PDGFA, LRRC49, ID4, RAB3GAP1, SEMA5A, FMO3, CROT, DLL4, HNRNPD, ITGA2, KIT, SYT12, GHRL, RAP1GDS1, RRN3, DAZAP1, ATP2B2, UPK1A, KRT1, PNPT1, TMEM33, OSBP, FABP2, DYNLL2, ATP6V0A2, INPP5D, SPTAN1, LIMS1, KCNA5, CCL21, RP1, BCS1L, OR5B17, H3C8, ACTL6A, SPN, NPR2, CYBA, NPFFR2, GLYR1, SH2D1A, GPR26, EYA1, PAK1, SYNE3, CDK1, PINX1, EIF3G, WNT7B, MLC1, CDK12, ZFPM2, LFNG, C5AR2, HDAC4, GTF2A1L, CACNB3, CLEC16A, DCK, CCL2, MRPS28, SAC3D1, CTNNB1, ANXA9, LMOD1, ZW10, PCNA, YWHAB, RYK, PLAAT4, RASAL2, STAC2, PPP1R9A, SLC1A3, SETDB2, KRT34, PLCB3, CDK3, SLC8A1, RBMY1B, TGM3, MSH3, ATL1, RRAGD, HYAL2, OMD, RCC2, SERPINF1, LMX1A, PIBF1, P2RX7, FASLG, NKAP, PIK3CB, DIO2, CDKL1, STRBP, HOMER2, PAK4, KCTD8, VPS18, OOEP, NOS2, PRELID1, HOXB2, BCR, CLASP2, FBH1, RPL21, IL18, ATP5MC1, CDC42, PLSCR1, RGPD5, UBR2, CEP135, ZSWIM5, CLCC1, GJC3, NDUFA9, USH1G, IL17A, NOG, ELP4, PTPRF
Column: pone.0200003.s006.txt--Unnamed_428

Genes (378): MYBBP1A, RABGEF1, RBFOX2, PTCHD3, MTOR, IRS4, C4BPB, EXOSC10, PLA1A, TRPV2, PPP6R3, CDKL2, DUSP1, ASTN2, ACD, PSMD12, RAP1GDS1, BUB1B, RAB5C, PCSK5, IL26, CDH1, PON3, WNT4, RNF40, EIF2D, FLRT2, CCDC62, PON1, CDK1, TRUB1, ATP2B2, HOXD10, LDB1, OR1J2, CEMIP, AGER, MYOT, NGFR, IL10, ZBTB20, TOP2A, UBA1, ABCA7, PRL, ENG, CHMP2A, VAPA, HES1, PLXNA4, CLEC5A, UGT1A4, RHEB, SIX3, H2BW2, RAC3, DDX3X, SPN, HLA-DRB3, FGF6, CDC20, SLC22A1, VHL, EIF3H, GATA6, PSMA8, SLC3A2, EEF2K, WDR3, AMBRA1, SCNN1B, CDK5R1, ATCAY, BCAS3, DNMT1, UBA52, FERRY3, VCP, CIT, GALR2, FBH1, EIF2B3, NCOA6, HTT, DHX58, KRTAP22-1, SLC26A1, FNDC3A, ILK, FADS3, UBB, VPS13C, MYOM2, POU4F2, LRRC17, POLR2H, BMP4, SPINT1, TPGS1, FLCN, YBX1, WT1, TLN1, SLC17A6, SPAG9, CAPN2, APOE, PHF13, BOC, SNX27, ASXL1, COPS8, TANK, GPC1, OR4F21, EXOSC4, PAX8, MIS18BP1, OR52H1, NMNAT1, ZNF513, RAB8A, EPO, KDM5D, PRKCD, H3C12, PCDHB14, IVNS1ABP, POLR3GL, PITX3, SDC2, DMD, SPO11, CDX2, CNTLN, CA9, PPEF2, WDR77, CCL3L1, SLC22A12, NUP210, CSNK1A1L, CYP11B1, RPTOR, TRIM39, GADD45GIP1, FGF9, ENTPD2, SPIC, EEFSEC, ITGA2, CNST, SORCS3, FIS1, RYR1, CMTR2, GNG8, MPHOSPH6, PDHA1, B4GALNT1, GARNL3, FOSL1, OR2L8, GSK3B, LDHD, C2CD3, SLC44A1, SOX2, GADD45G, PREX1, KCNRG, IMPA2, MYH14, CNOT7, IFNW1, OR52B6, GAS6, SLC35D2, BIN3, IL15, LYN, INTS8, ARL2BP, TTBK2, DLG1, SIRT1, FGFR1, QSOX1, IGF1, SLC26A6, ZNF561, LBX1, ZMYND8, TNFRSF10C, CD34, UCN2, OXSR1, MTFP1, PPARD, CTNS, CCAR2, TRPM2, SPRR2D, MRPL11, RAB27B, GPR68, GMIP, SRC, RNASE2, CASP9, ARHGEF5, RAB10, SCARB2, PIK3C3, MT2A, H4C1, IFNE, UBE2T, P2RX7, PITX2, NEUROD1, PPP1R13B, MAD2L1, SNAP25, PFN2, TLR9, ERLIN1, CXCR1, GAB2, PROX1, EPHB2, ARHGDIB, PPP1CC, KDSR, SNX19, C4A, ATP1A3, HLA-DMB, UBE2D1, CTSV, SPTA1, ALPK3, OXSM, DCHS1, ITCH, HOXB8, NKX6-1, SYP, ATP6V0A1, WNT7A, IFNK, GCC2, TBC1D21, TRIP6, LRP2, SLC13A2, OXTR, KCND3, APP, SH2B2, KCNK15, LAMTOR4, ANAPC5, TSPO, HLA-DPB1, ACP3, PTEN, NDRG4, SOX9, ARAP1, LPAR1, BRD3, RAC1, PEX11A, GCNT2, SPART, ATP6V0E1, FLRT1, RAPGEF2, RNF168, TIMM50, PLD6, TRPC6, TUBA1B, GUCA2B, FJX1, USP16, MFRP, SRPRA, PDCD10, NRDC, FIG4, POFUT2, HAUS6, PNPLA6, GJB5, BIRC3, TECTA, CNGB3, SPTLC1, FCGR3B, S100A6, PLXNA2, APBA1, PI4KB, PNPO, CCR4, BNIP1, HMGCL, KAT6B, S100A12, MSH2, SLC7A11, CCT7, NDST4, EMX1, PXYLP1, PRKAB2, HPGD, PIM1, KCNN2, HMGA2, PAM16, KIF11, ATF2, RAB11A, SEC16B, SFRP2, RPL39L, TNKS, OR4N5, GEM, KCNA3, ZNF202, PAX7, UCP1, SPG11, SEC23B, PRKAR1B, TERF2IP, IFNA2, FGD2, SUN3, LMOD3, POLR3D, DACH1, SUCLA2, LIMD1, PSMC6, ARF3, EGFR, CLEC2A, PSMB9, LPAR3, PLEKHF1, FBXO9, M6PR, SOS1, BIRC5, NOS3, ETV1, UBE2J1, CXCL11, GPS1, NLRC4, SLC51B, DRD4, SOCS5, CCL24, FBXL7, SPRED1, BUD13, NR4A3, PTGS1, FAT4, OPN1LW, FHL1, NOL10
Column: pone.0200003.s006.txt--Unnamed_429

Paper: PMC6049916 (part 98 of 145)
